Paper: PMC11473773
Source: Rummagene, which extracts columns of genes from supplementary tables. Genes are given as human symbols even where the study used another organism, and not in the table's order.

Column: 41386_2024_1880_MOESM3_ESM.xlsx-Tab_S13_-_Coloc_indep-Receptor
Genes (6): ESR1, NR3C1, PGR, OXTR, NR3C2, ESR2
